Paper: PMC10153176
Gene lists read by software from the paper's tables and supplementary files (Rummagene). Names were converted to human gene symbols, whatever the organism studied; row order is not kept.

Column: media-2.xlsx-Table_S11_Elim-Unnamed_18
Caption: testes and organised the assembly into chromosomes using proximity ligation data from somatic tissue (**Table S1**)
Genes (119): CDH2, CNOT9, CTR9, ANAPC5, KLHL5, AGL, RBBP4, YTHDC2, SKP1, SORL1, PTPRM, NYNRIN, MMEL1, PFKFB3, DNAJC17, TUBA4A, DNAH7, CLCN5, CENPC, HIRA, TUBA8, A1CF, CDK10, CDH10, ZBED8, SMARCAL1, ARFIP2, SPTBN1, GTF2H4, TUBA1A, HARBI1, DNAH17, ROBO1, CDK6, ERICH1, MTHFD1L, RPLP1, TMC7, KLHL10, AHNAK, GJC1, SEMA4B, ATP8B2, TUBA3C, SEMA6A, ARHGDIA, TMEM70, UBTF, TBC1D14, SLBP, PRMT5, IVL, TRPM8, HIP1, HCK, NCAM1, COL11A1, CEP192, C2CD4C, KRTAP4-3, PSMD7, DNAH9, STRBP, TUBA4B, CLCN3, DNAH8, OSBPL11, CPEB1, NTN1, HELQ, MSH4, UGGT2, CDH1, SIAH1, WDR44, FARP2, TRRAP, RPS2, CDK1, H3C15, H1-5, TRPC4AP, NUP85, ITM2B, FARP1, CDC25B, CCND1, RACGAP1, SIN3A, PCDHA8, PTBP1, MME, SART3, NUAK2, RPP38, TUBA1C, ENDOU, RAPGEF2, SRP54, ZFR, TUBB2A, H2AJ, H2BC13, FBXL4, EIF4G3, PSMD8, WNT7A, RPS15A, ODC1, TUBB, NFYC, POFUT2, DNAH3, H4C12, SFPQ, SPCS2, DNMT1, ETF1, CDH12

Column: media-2.xlsx-Table_S11_Elim-Unnamed_33
Caption: testes and organised the assembly into chromosomes using proximity ligation data from somatic tissue (**Table S1**)
Genes (58): KLHL5, SEMA6B, PDC, ATP8B2, COL10A1, OSBPL11, DNMT1, CDK6, DNAH9, PFKFB2, CPEB1, CEP192, NCAM1, LRP8, AGL, TRPM5, SPTBN1, TBC1D12, DNAH3, FARP1, DNAH11, RAPGEF2, WDR7, MMEL1, MT-ND5, CLCN3, OBSCN, PSMD8, GTF2H4, PFKFB3, ANAPC5, ARFIP2, KLHL10, KIF13A, PSPC1, CTR9, CDK2, DNAJC17, TRRAP, COL11A2, SIAH1, TRPC4AP, PTPRK, YTHDC2, RPS15A, CDH4, CNOT9, RPP38, PHEX, FBXL20, H2BC26, MSH2, HELQ, TUBB3, ECE1, DNAH7, ITM2B, ODC1
